Paper: PMC11410903
Source: Rummagene, which extracts columns of genes from supplementary tables. Genes are given as human symbols even where the study used another organism, and not in the table's order.

Column: 10654_2024_1141_MOESM1_ESM.docx-2-Gene; 10654_2024_1141_MOESM1_ESM.docx-4-Gene
Genes (5): APOB, HMGCR, LDLR, NPC1L1, PCSK9

Column: 10654_2024_1141_MOESM1_ESM.docx-3-Gene
Genes (251): ABCA1, ABCA10, ABCA6, ABCB11, ABCB4, ABCG8, ABO, ACVR1C, ADH1C, AFF1, AGPAT5, AKNA, ALDH2, ANXA9, APOB, APOC1, APOH, ARFGEF2, ARFRP1, ARID1A, ASCC2, ASGR1, ATAD5, ATP8B1, B4GALNT3, BCL3, BMPR2, BNC2, BRCA2, BRI3, BSND, C10orf88, C17orf58, CBLC, CD300LG, CEBPG, CELSR2, CFAP251, CFL2, CHLSN, CLPTM1, CMTM7, COBLL1, COL4A2, COLEC11, CYP26A1, CYP2D7, CYP7A1, CYSTM1, DENND4C, DGKZ, DIP2B, DNAH11, DNAJC13, DOCK6, DOCK7, EEIG1, EFNA1, EHBP1, ELF1, ENTPD6, EPO, ERCC1, ERGIC3, EVI5, FABP1, FADS1, FAM227B, FBLN1, FGF3, FGFR4, FN1, FOXN1, FOXN3, FRK, FUT6, FXR2, GALNT4, GAS6, GCC2, GNAI3, GPAM, GPCPD1, HBS1L, HECTD3, HFE, HGFAC, HK1, HLA-DQB1, HMBOX1, HMGCR, HMGN1, HMGXB4, HNF1A, HNF4A, HPR, IFT80, IGF2R, IGSF23, IKZF3, INHBA, INSIG2, ITGA1, JMY, KANK2, KIF13B, KLHL31, KPNA1, KRAS, LAMC1, LASP1, LDAH, LDLR, LIPC, LIPG, LITAF, LLGL1, LMAN1L, LMNB1, LPA, LRPPRC, LRRK2, LY96, MACO1, MICAL3, MIDEAS, MITF, MLXIPL, MPV17L2, MTTP, MUC8, MYBPHL, MYLIP, N4BP2L2, NAP1L4, NAT2, NCAN, NCR3, NECTIN2, NOC3L, NPC1L1, NPEPPS, NR1H4, NVL, NYNRIN, PBX4, PCCB, PCMTD2, PCSK5, PCSK6, PCSK9, PDGFD, PDHB, PGS1, PKD2L1, PLA2G12B, PLCG1, PLEC, PLEKHH2, PLTP, PLXND1, PMFBP1, PNLIPRP2, POR, PPARG, PPM1G, PPP4R1, PRKAG3, PSRC1, PTBP1, PUM2, RAB21, RAB2A, RAPH1, RCOR2, REEP3, RELB, REPS1, RER1, RFLNA, RIN2, RSPO3, SACK1E, SBNO2, SCAF4, SCARB1, SCCPDH, SEC16A, SEC16B, SERPINA1, SERTAD2, SH2B3, SIK3, SIRAL2, SLC17A8, SLC22A1, SLC22A3, SLC2A6, SLC46A1, SLC4A8, SLCO4A1, SMARCA4, SNRPC, SORCS2, SP1, SPC24, SPTY2D1, SSBP3, ST3GAL4, STAT3, STX4, SYNJ2BP-COX16, TAGLN, TBC1D10C, TBC1D13, TBC1D22B, TBC1D8, TBKBP1, TCEA2, TCF12, TDRD15, TET2, TGDS, THRB, TIMD4, TMPRSS11E, TRAM2, TRIM2, TRIM5, TRPS1, TSPAN14, TXNL4B, UBE2L3, UGT1A4, UGT2B15, UNK, USP24, USP39, VLDLR, VTN, WDR72, XPNPEP3, YLPM1, ZBTB45, ZFHX3, ZFPM1, ZNF148, ZNF329, ZNF814, ZPR1, ZRANB3
